Source: Rummagene, which extracts columns of genes from supplementary tables. Genes are given as human symbols even where the study used another organism, and not in the table's order.

Genes (9): CD27, CD69, CTLA4, ENTPD1, FOXP3, ICOS, IL7R, ITGAE, NT5E
Column: fimmu-06-00395.nxml--Markers
Caption: of FOXP3, namely, at the triple-negative and CD4 immature single-positive stages (33, 35) (Table **1**)  Characterization of human post-natal thymic TregsFOXP3CD25CTLA-4CD127HLA-DRCD39CD73CD103ICOSCD69CD27Ki67Suppressive capacity

Paper: PMC4522873
